Paper: PMC7080514
Gene lists read by software from the paper's tables and supplementary files (Rummagene). Names were converted to human gene symbols, whatever the organism studied; row order is not kept.

Column: ADVS-7-1902372-s003.xlsx-Tabelle1-Unnamed_1
Caption: Supplemental Table S2  Click here for additional data file
Genes (100): A2M, ACLY, ACTB, ACTG1, ACTN4, AHCY, ALB, ALDOA, ANXA1, ANXA11, ANXA2, ANXA4, ANXA5, ANXA6, ARF1, ATP1A1, BSG, CCT2, CCT3, CCT5, CD63, CD81, CD9, CDC42, CFL1, CLIC1, CLTC, EEF1A1, EEF2, EHD4, ENO1, EZR, FASN, FLNA, FLOT1, FN1, GAPDH, GDI2, GNAI2, GNAS, GNB1, GNB2, GSN, H4C1, H4C14, H4C2, HSP90AA1, HSP90AB1, HSPA1A, HSPA5, HSPA8, ITGA6, ITGB1, KPNB1, LAMP2, LDHA, LDHB, LGALS3BP, MFGE8, MSN, PDCD6IP, PFN1, PGK1, PKM, PPIA, PRDX1, PRDX2, PTGFRN, RAB14, RAB1A, RAB5A, RAB5B, RAB5C, RAB7A, RAB8A, RAC1, RAN, RAP1B, RHOA, SDCBP, SLC16A1, SLC3A2, STOM, TCP1, TFRC, THBS1, TKT, TPI1, TSG101, TUBA1A, TUBA1B, TUBA1C, UBA1, VCP, YWHAB, YWHAE, YWHAG, YWHAH, YWHAQ, YWHAZ
